Gene lists read by software from the paper's tables and supplementary files (Rummagene). Names were converted to human gene symbols, whatever the organism studied; row order is not kept.

Genes (106): TRIM7, EBPL, ARMCX4, CXCL1, GLI4, FZD3, CXCL5, IL36G, ANKLE1, CADM4, S100A7, ASB2, CDK16, S100A8, PI3, ZNF213, IGFBP3, FAM53A, RCOR1, INA, SYT15, POLRMT, TOMM40, BRICD5, ANKRD11, CCN2, ODC1, SLC25A1, CHD3, SAA1, IKBKE, HSD17B2, UBALD1, STK10, FBXL3, FEZ1, SPRR2E, ZNF608, IL23A, CEP295, SOCS3, UBALD2, TCP11L2, DPY19L1, COTL1, NSD2, CCL20, PALLD, FBLN1, ACBD3, C5orf24, ZC3H12A, DNLZ, SPRR2F, NENF, PNMA1, CXCL3, NR5A2, EDC3, OVOL2, DUSP1, SPRR2G, DCK, SRP9, CSF3, GSTT1, NFKBIZ, PLAT, NIPA1, FAM220A, PIM3, D2HGDH, MAFF, SPDEF, LRRC47, CAMSAP3, GINS3, SAT1, PDZK1IP1, GLUL, RINL, TYMP, MAP3K3, RAC1, ECI1, SPRR2A, NOCT, PON3, HDAC9, IL36A, SPRR2B, SAA2, XKR8, SIPA1L3, CXCL2, ARFGEF2, EMC10, LCN2, H2BC15, SPRR2D, FSTL4, KREMEN2, CIDEB, PAPSS2, FSTL3, ATM
Column: media-5.xlsx-Sheet1-Supplemental_Table_2
Caption: specific gene expression modules for IL17A, IFNα, IFNγ, IL1β, and IL4 (Supplemental Figure 3, **Supplemental Table 2**)  Supplemental Table 2. Gene lists for scoring epithelial responses to cytokines

Genes (145): ABHD12, ATP13A3, COX6B2, VSNL1, MAFB, MEFV, GBP1, CD74, CXCL9, BCL3, GBP3, ACSL5, BTN3A2, SECTM1, ENO3, APOL4, LYPD5, PHKA2, PLK3, APOE, MMP1, CD248, WARS1, CYP4F8, HIF3A, PDZRN3, CXCL10, EBPL, FGD2, BTNL9, C1R, CA14, CACTIN, PLAAT4, KCTD14, KMT5A, HLA-DMB, HES1, SOD2, BBOF1, UNKL, KRT8, SRRM3, HLA-DMA, GBP4, APOL3, PSMB10, MIXL1, COMP, GBP2, IGFBP3, DUSP1, TNFRSF14, HLA-DPB1, MSRB1, SYF2, IL40, SDC2, ARMCX4, EDNRA, CLDN23, AMBRA1, IGFBP7, GBP5, MAFF, IDO1, AMDHD1, IL18BP, CD40, CARHSP1, MCCC1, CIITA, HSD17B2, SDF4, NPC1, SAV1, CD3G, MYH3, IRF1, PDCD1LG2, CXCL11, RARRES1, FLT3LG, CX3CL1, PCGF2, KNTC1, GRB14, HLA-DPA1, NAIP, PPM1M, AKT3, TRIM17, TOMM40, SHROOM4, HLA-DRA, BCL2A1, IL34, IL15, MDFIC, B3GALT1, C5AR1, IL32, INPP1, GPR157, MYO1B, CCN2, HAPLN3, KCNG1, HCAR2, PLEKHG2, DPPA4, HCAR3, CREG1, NNMT, CTSS, IFI30, MS4A10, ART3, CNR2, CRX, SERPING1, FAM124A, AKAP12, ATP5F1E, MNT, METTL21A, BTG1, FSTL3, TBXA2R, MCUB, FPGT-TNNI3K, MTCH1, CACNA1D, HLA-DRB1, HNRNPL, CD47, C1S, ACOD1, PLAC1, CFH, ICAM1, ATG9B, EGFLAM, ACKR4, CSF1
Column: media-5.xlsx-Sheet1-Unnamed_1
Caption: specific gene expression modules for IL17A, IFNα, IFNγ, IL1β, and IL4 (Supplemental Figure 3, **Supplemental Table 2**)  Supplemental Table 2. Gene lists for scoring epithelial responses to cytokines

Genes (104): LAMP3, SAMHD1, SP100, PDE8A, RGS2, PPM1K, B3GNT7, IFI44L, DHX58, UBA7, PLAAT2, TREX1, CIMAP1B, TLR3, EIF2AK2, CEACAM1, ISG15, SHFL, TDRD7, CYP2J2, GMPR, TRIM38, RSAD2, CLTRN, TRIM25, STAT2, RTP4, CCNA1, IFIT1, SAMD9, IFIH1, PSMA3, IFITM1, TRIM21, OAS1, PLSCR1, CARD16, NAPA, TP53, CEP295, NT5C3A, HELZ2, TRIM14, GPR107, LGALS3BP, IFIT5, TMEM145, IFI16, HERC5, MX1, XAF1, SCARB2, RNF213, SLC25A28, IFIT2, IRF7, DDX60, C3AR1, PARP12, SIK3, THEMIS2, MYD88, GRAMD4, IFI6, CNP, CD68, SHISA5, BST2, CLEC7A, IL1R2, CMPK2, STARD5, AIM2, OASL, HERC6, CTSC, PARP10, APOBEC3A, KHDRBS3, HSH2D, TENT5A, APOBEC3G, OAS2, OTUD3, OAS3, USP18, IFI27, PHF11, DNAJA1, ARL14, TNFSF13B, TRIM22, TRIM5, IFITM2, APOBEC3F, LY6E, LGALS9, DDX60L, RIGI, IFIT3, IFI44, ZNFX1, CHMP5, MX2
Column: media-5.xlsx-Sheet1-Unnamed_2
Caption: specific gene expression modules for IL17A, IFNα, IFNγ, IL1β, and IL4 (Supplemental Figure 3, **Supplemental Table 2**)  Supplemental Table 2. Gene lists for scoring epithelial responses to cytokines

Genes (47): TRIM69, PCGF5, APOL2, PARP14, TYMP, BNIP3, NLRC5, IRF9, TAP1, CASP1, DTX3L, SAMD9L, ETV7, PSMB8, IFITM3, HLA-B, PARP9, EPSTI1, HLA-G, APOL1, BATF2, RBCK1, DNPEP, APOL6, ACE2, CDKL1, HLA-C, ISG20, STAT1, TNFSF10, FBXO6, NMI, IL15RA, PSMB9, LAP3, GSDMD, PSME1, UBE2L6, TMC5, B2M, IFI35, SP110, DUOXA2, HLA-E, TAPBPL, HLA-F, PSME2
Column: media-5.xlsx-Sheet1-Unnamed_3
Caption: specific gene expression modules for IL17A, IFNα, IFNγ, IL1β, and IL4 (Supplemental Figure 3, **Supplemental Table 2**)  Supplemental Table 2. Gene lists for scoring epithelial responses to cytokines

Paper: PMC9628205
